Paper: PMC4640411
Source: Rummagene, which extracts columns of genes from supplementary tables. Genes are given as human symbols even where the study used another organism, and not in the table's order.

Column: 12958_2015_118_MOESM2_ESM.xls-Hoja1-Table_S2_In_silico_analysis_of_the_gene_expression_in_cumulus_cells_related_with_PHS_and_LPC_synthesis_using_the_GSE46490_data
Genes (25): ACER3, ACTB, ALB, ASAH1, PLA2G10, PLA2G12A, PLA2G12B, PLA2G15, PLA2G1B, PLA2G2A, PLA2G2C, PLA2G2D, PLA2G2E, PLA2G2F, PLA2G3, PLA2G4A, PLA2G4B, PLA2G4C, PLA2G4D, PLA2G4E, PLA2G4F, PLA2G5, PLA2G6, PLA2G7, PLAAT3

Column: 12958_2015_118_MOESM1_ESM.xls-Hoja1-Table_S1_Analysis_of_gene_expression_in_human_oocytes_related_with_PHS_and_LPC_synthesis
Genes (29): ACER3, ACTB, ALB, ASAH1, GAPDH, PLA2G10, PLA2G12A, PLA2G12B, PLA2G1B, PLA2G2A, PLA2G2C, PLA2G2D, PLA2G2E, PLA2G2F, PLA2G3, PLA2G4A, PLA2G4B, PLA2G4C, PLA2G4D, PLA2G4E, PLA2G4F, PLA2G5, PLA2G6, PLA2G7, POU5F1B, ZP1, ZP2, ZP3, ZP4
